Paper: PMC9060714
Source: Rummagene, which extracts columns of genes from supplementary tables. Genes are given as human symbols even where the study used another organism, and not in the table's order.

Column: mmc1.docx-3-Gene
Caption: Multimedia component 1
Genes (69): APBB1 APC ARPC4 ATAD2 ATF1 BTAF1 BUB1B CALD1 CDV3 CLN6 CLSPN COPRS CREB1 CSTF2 DCP1A DDX18 EIF3A FAF1 FYCO1 HDDC3 HNRNPU IKBKG IRS2 ITPR3 KDM2A KRT8 LARP1 LIMA1 MCM4 MDC1 MYH10 NIPBL NLRP12 PCM1 PEG10 POLR1G PSMD4 PSMD8 PTBP1 PTBP2 PTBP3 PUF60 RABL6 RBBP6 RBM15 RPAP1 RPP40 SEPTIN6 SEPTIN9 SF3B2 SIN3A SMC4 SMC5 SNX6 SPTBN1 SRRM2 STAT2 SUPT6H TAB1 TPR TTC4 TWF1 TXLNG USP9X VAT1 WDR33 YAP1 ZC3H4 ZYX
